Paper: PMC8154993 (part 3 of 4)
Source: Rummagene, which extracts columns of genes from supplementary tables. Genes are given as human symbols even where the study used another organism, and not in the table's order.

Column: 41598_2021_90424_MOESM1_ESM.xls-Table_S8-Unnamed_11
Caption: GSE24371 and GSE49261 associated with MM were retrieved from publicly available GEO repository (Table **S1**)  Supplementary Information 1
Genes (1217): PDE4A, BORA, RARRES2, MEST, AHR, GNAQ, ZNF737, ARPP19, TRIM59, PRKD3, HBEGF, TLR4, SERPINB2, PIWIL4, OS9, MAGT1, PARM1, CA2, FBXO10, HADH, ST6GALNAC1, MCM6, SLC38A1, HMCES, KIF20B, HLA-E, USF1, B3GNT5, ANKRD28, SACK1F, LSAMP, BUB3, NFE2L1, ZFP62, MLEC, BAZ1A, DEPDC1, ARRB2, SESN2, RPL8, DPAGT1, GINS2, CAT, DMTN, CCT8, XRN1, TST, MCM4, CASP1, DNAJC1, PSME2, MAP4K3, NME1, RIBC2, ARHGEF10, MCL1, ATP2A2, SIGMAR1, WFDC1, NANS, COX6C, OGT, PARP4, CADPS2, HMOX1, SHMT2, ANAPC16, SLC1A5, MLLT3, DDOST, PAOX, NEURL1B, TP53INP1, CD84, GRTP1, KLF6, CENPV, REL, COG6, WDR6, CIRBP, EVI2B, SP140, DNAAF11, LENG8, STAB2, CST7, TRAK2, PMP22, WFS1, KDELR2, ITGA6, SELENOT, CKS2, BLOC1S5, SLC3A2, ARPP21, ACADM, HLA-A, RHD, RSPRY1, TFRC, ISCU, EPB41L1, CD79A, VAT1L, CHAF1A, CCDC85C, FZD3, ZNF260, GLCCI1, ADD2, SPA17, PRSS16, EIF1AX, UBXN4, ERGIC1, CYP4F3, LIMA1, SUCLG2, KLRD1, P4HB, UBALD2, DYSF, IRF2, ASB9, ATF6, ETFA, NT5C3B, CDV3, MRPL53, IFI6, STEAP4, MCTP1, PARPBP, RAB27B, CUTA, WDR83OS, NRGN, MTDH, TXN, PLXDC2, B3GALNT1, BTLA, LTN1, IL1R1, GNAI1, ZNF253, SIRPB1, GUSB, PARP1, PATJ, WASF1, TNC, MANEAL, EEF1A2, DDX24, ARMCX3, FNDC3B, YPEL5, CCNL1, BET1, EHD4, FICD, LRFN3, RILP, FRZB, NFKBIZ, DYNLL1, GLDN, PNOC, HDLBP, ATP8B2, RPS16, SRP68, GRB10, GAS2L3, ZFAND1, PHF1, COTL1, IDH2, YIPF3, CPEB4, BICD1, CTSH, CRYZ, XK, ERGIC2, RFC5, CDC25C, RPN1, CP, H2AC6, CNKSR3, NBEA, CCL3, TMEM205, FUT1, EEF1G, WIPI1, RNF152, PLAUR, GLRX5, TPGS2, ASS1, GPBP1, PTX3, TSLIG3A, RPL27, GAS6, WDR89, LMAN1, SYNRG, SEC14L1, SPC24, GPSM2, CYB561, CEACAM6, FAM3C, TRMT112, CPM, TNFSF13B, IGF1, SNRPE, RPLP0, RPL18, RILPL2, USP15, SLC22A4, RABAC1, IFITM1, CAPN2, ZNF275, HEY2, PAIP2, LDHB, E2F8, NTN1, MPC2, SRSF3, DENND5B, ST3GAL6, ITGAM, SSPN, RPS25, SLC25A4, DEK, EZR, CSGALNACT1, RPL38, SLC39A7, MYL12A, CHL1, OSTC, RPS6, CXCL2, DNAJB9, HEXIM2, CYB5R2, BMP6, SF3B1, EMC7, TSPAN31, JUN, FANCD2, HDC, ZYX, ASXL2, SGO1, GPR137B, SPAG4, HEBP1, NEU1, HSPA5, REEP5, GPSM1, MPHOSPH8, ESD, ZEB2, ZNRF1, GOLPH3L, SLC27A2, BAHCC1, UHRF1, GFPT1, ST8SIA4, DEPTOR, LPCAT2, AOAH, PCED1B, SAMHD1, RPSA, VCL, EPM2AIP1, DDX5, VANGL1, ACTN1, SLC2A4, MX1, RAD51AP1, SDC1, MMP9, TRIP11, RPL11, LCN2, MTHFD2, EIF3H, MSH6, SCHIP1, PPP1CC, RNASE6, PGM3, DYRK3, PRCP, TIMMDC1, YBEY, ZNF215, CEP152, MAPRE2, ARHGAP22, SLC29A1, RACK1, CHRDL1, HPS4, DKK1, RPL41, SLC25A37, IRF9, UAP1, COX5A, HYOU1, RPL34, CDC42BPA, SLC6A8, PARP9, CDCA4, MOXD1, RB1, CD48, EIF3M, GTF2A1, PCDHB11, CDC20, POLD1, MAPKAPK2, ITGB2, PRDX5, MORF4L2, TMEM217, PSMB7, ST3GAL5, RPL39, VNN2, PTK2, RHOH, CCNG1, DENND1B, WDHD1, DLGAP5, ARHGAP42, CNOT1, RAD54B, NOP58, FCAR, UXT, HSPA8, SLA, TMSB4X, KIF20A, C5AR1, ZNF521, SUPT16H, NREP, VRK1, PSAT1, RAB32, NEFH, GLIPR2, INPP4A, NME4, SNCA, ERI2, TTK, RALGPS2, BTG2, MIA3, RAPGEF2, NUF2, OXR1, PIGM, UBE2G1, SERP1, ERMAP, GRK3, RPL10A, NR4A3, SETBP1, DEFB1, HSP90B1, CPNE5, SESN3, ISG20, ABCG2, MYO1D, NCAPD2, CNRIP1, GCC2, EIF3K, CCNB2, SHTN1, BBC3, PRDX2, ELOVL6, PHC3, ORC3, ESM1, ZMPSTE24, ABCB1, PABPC4, PRDM1, NOMO1, CENPE, CSTA, ASNS, EXO1, ANXA2, SSR1, IDH3A, METAP2, TMT1B, DMXL2, ORC1, CKAP2, SLC14A1, NOC3L, SLC38A2, CXCL1, TXNDC11, UFM1, DERL1, SLC41A2, SLC43A3, GAS7, ARRDC3, MME, RPL37A, LEPR, CHD9, ITGA8, KIF11, SLC25A23, RACGAP1, STAT1, RIC1, RPL10, ERLIN1, COPS2, RPL12, CDC42EP4, CMAS, AKR1C3, FZD5, DERL2, VDR, NEB, IL6ST, CAPS2, PTGER2, PARP14, CD36, HES6, SORL1, MKI67, LPGAT1, UQCRQ, PTP4A3, RPS27, RPS28, YES1, DCTD, HMGA2, LYST, KLF2, MIMS2, BCAP31, TIMELESS, JUND, BAALC, RPL35A, RPL30, MRPL3, RRBP1, KCNA2, S100A3, KIF26A, VAT1, ITGAX, OLR1, VOPP1, ANGPT1, BTBD3, CD274, TM9SF1, ATP1B2, MTRR, DNAJA4, MYEOV, ALDH18A1, SLC39A8, BTF3, DOCK5, SACM1L, TMEM59, YARS1, EEF2, PARVG, LAMP3, PIM2, TOP2A, GPD2, CD96, SLC25A36, CCDC28B, JAGN1, MBP, TMT1A, LYZ, TAL1, SLAMF7, IRF1, PLK1, CANX, RRM1, CLK1, PDIA6, RAB1A, SMIM7, TMCC3, NOL3, CD58, BMP8B, TCTN3, SUPT20H, SDC4, S100A9, ADAR, HMBS, RPLP1, DENND4C, TROAP, PPP6C, RHOB, VPS36, C3AR1, TICRR, FYN, KYNU, NSF, TMEM258, POLR2H, EEF1B2, CYTIP, PPM1K, HIP1, SLC39A9, ZNF721, RABGGTB, PDGFRA, ZNF383, MAMDC2, TRIM69, NMNAT3, PCMTD1, RPL15, RPL9, MAN1A2, KPNA2, BLZF1, TNFAIP6, SERPINB1, VPS51, HAX1, TIFA, CKAP4, SYNE1, SLC28A3, COX14, PSMB3, TPM4, GLO1, OBSL1, EIF3I, CYYR1, AUP1, HGF, SLC10A4, UBA52, SRPRA, FCRLA, ZNF256, ANLN, EGR1, HLA-DMA, DENND5A, PRKCZ, MRPL50, ARF1, BUB1, AFTPH, KLHL6, LAP3, F13A1, MEI1, APOC1, BIVM-ERCC5, CD81, RPL3, METTL5, EBF1, DUSP1, ROCK2, STRBP, FCGR2B, AIG1, GLT8D1, GNAS, CRIM1, NDUFV1, PTGES3, ZNF850, TMEM156, PTGR1, SGMS2, SUB1, IKZF3, SPIN4, CCDC117, UFC1, ITGA4, PNKD, TGDS, SKIC3, LRRN1, ATRX, RPS15, KIF15, TC2N, ENTPD4, POLE2, ZNF385A, SEC23IP, HSPA1A, RPS3A, ARL2, IL4R, SRI, SYCP2, GBF1, FBXO2, TRMT1L, HSP90AB1, ANAPC13, IRF4, PSMA1, CXCL12, AQP3, RFC3, URGCP-MRPS24, RAB3IL1, SYT1, SRPRB, RPS7, CD68, SLC16A1, PYGL, ABCD3, RPL14, CD24, TPD52, ATM, VCAM1, CCL20, FABP4, FGFR1, EXOC1, CHI3L1, SLC16A9, BUB1B, PNMT, RPL19, MEX3A, ARPC5L, HSPA13, RPLP2, TJP1, LYSMD3, SLC25A46, ZNF585B, NDNF, PTGER4, SP100, KLHDC2, ERGIC3, EEF1D, KIF13A, ANXA3, SPRR1A, MCM3, SSR4, SURF4, RAG1, OSBP2, SND1, IGF2BP2, TAPBPL, ZC3H6, EFS, ZNF675, CD180, PLPP4, GJB6, APAF1, SLC2A14, TMOD1, ESCO2, TSC22D3, RPL18A, TONSL, COPB1, CDCA3, B2M, PTPN12, YKT6, ERCC6L, NDUFB4, HNRNPH1, SLIRP, TNFRSF17, SAR1B, PDIA4, EEIG1, TMBIM6, RPS14, PSMD14, KIF4A, EIF2S1, TRANK1, OSBPL3, SULT1B1, TSPAN2, TUBA1C, TMEM147, GNL3, CIT, GPR183, CCT7, EIF4A2, FNBP1L, NDUFAF1, RPS5, GNG11, RAD54L, SLPI, S100A12, TRPS1, FHL2, CD226, SLC40A1, CYTL1, FAM174A, STARD7, RCN1, PSMB4, RPS13, CD4, TGM2, PPA1, TUBAL3, ART4, CEP97, MPL, TLR2, PSTPIP2, CDK5RAP3, AKR1C1, ANKRD22, TM9SF3, IL18, LAPTM4A, ATP6V0E1, PLA2G7, VCP, MINPP1, MMP8, RTTN, STEAP3, TMED4, RPS27L, NCEH1, HOXA9, ASAP2, COPS6, TMEM243, KCNH2, LCP2, BTAF1, TMED2, DNAJB11, NADK2, PJA2, SPAG5, RAB36, RNF122, ILF2, DERL3, NAXE, SLC35B1, GOLM2, RPS15A, UBE2H, MYB, STRIP2, TFR2, SLC33A1, GPRC5D, BEX1, ARF4, COXFA4, FBXO7, PHGDH, CCNA2, UBE2J1, SLC7A1, PTPRE, TXNDC15, EREG, ARNT2, SF3B3, RNF182, STAT2, YBX2, SLC1A3, ETS2, SACK1D, RAB14, ZNF860, SPTLC2, GNG2, ITGA3, COPZ1, PSMA4, PECAM1, HOXA10, SPTLC1, KALRN, ELL3, ZNF460, RAB7B, UFL1, SLC22A15, FLT3, CDA, NR4A2, SSR3, IFRD1, NDUFA1, SEC61A1, GADD45A, FBXW7, ALG9, PMM2, TAP1, CALU, LMBRD1, A2M, STX5, BRCA1, TMED10, PSEN2, GRAMD1B, GXYLT2, C2CD5, PHACTR2, STT3B, AGFG2, DOCK10, JCHAIN, CDKN2A, LPL, RPL17-C18orf32, CHST15, CPA3, TNFRSF21, CEP170B, HINT1, COX6B1, CLPTM1L, NDUFB5, ARRB1, FAABTP, AURKB, MIB1, LAMC1, ATF7IP2, SCAMP5, ODC1, TEX30, ABCA13, XBP1, GLRX, XPOT, HLA-DQA1, SGK1, DUSP5, SEC63, RPL7, TAF7, CDK1, HAUS6, NFKBIA, SERINC1, KIAA0040, CNBP, ZNF217, IQCB1, SSR2, EDF1, MAN2A1, CREB3, GCA, SPIC, TPM1, HOOK1, RPL36AL, KATNAL1, HSD17B12, SPCS3, FOXO3, CAV1, SKAP2, RPS11, SERHL2, PELI2, MEF2C, RCC2, NPW, SYVN1, SLC46A3, TXNIP, SEC23B, LMNB1, ATRAID, RPL4, POLQ, CENPU, DHPS, CFL2, TMC7, HEMGN, BCL7A, TRAM1, MSANTD4, CLDND1, MYO6, ACADVL, RRAGD, CCT6A, TUBB2A, ELOF1, FZD6, FCHSD2, RPS18, ERN1, MTFR2, FBN2, SCIMP, SLC1A4, NME2, ASPM, MPP1, HHEX, GCLC, EEF1A1, CFLAR, BHLHE41, B4GALT3, GMPS, ATF3, RPL7A, AK1, OLFML3, LPIN1, TRIM6, COX7C, NRAS, UQCRC2, MAN1A1, IGF2, EMC2, UROD, ZNF438, ATP2B4, HIGD2A, ATAD5, TMEM109, CYSLTR1, TBL1XR1, LIN7A, PROK2, ITGA5, STAR, RPS19, HNRNPA3, SUMF2, G0S2, COL23A1, IRAK3, IL7R, MBOAT2, GANAB, PLEK2, OSBPL10, GPHRB, IFNAR2, GBA2, DSCC1, ZNF618, ENTPD7, HIPK2, ATP7B, RPS4X, ESPL1, CKAP2L, ENO1, TSPAN3, NRIP1, MSH2, IL1A, H3-3B, SCRN1, PXK, SMIM24, LHFPL2, PLK4, SLC5A3, EIF3CL, RNF217, KRCC1, DUSP10, ALDH1A3, LSR, ZNF322, ZCCHC2, MAML3, MCM7, CABLES1, COPA, DDB1, MMADHC, PREPL, IL1RAP, RCBTB2, ZNF616, CYBRD1, KCNK5, HYKK, LRIF1, CA1, STRADB, PSMA6, MRPL24, CHMP2A, IDS, VCAN, ALDH1A1, SEC11C, ENG, RNASET2, P2RY1, HMGB2, LDHA, ELL2, UBC, DDX47, IFNAR1, TCN1, EIF3L, PCNA, RPL32, NLRP3, RNF125, CLINT1, CXXC4, COPG1, PAIP2B, TMCO1, PRKD2, ABCE1, PRKCH, SLFN11, HBQ1, CREB3L2, BLNK, PRELID1, YIPF5, TPX2, ZNF429, RIN3, DPP7, GPR65, UBAC1, HMMR, FRY, DNAJC10, TUBB, DNAJB5, NHLRC2, SEC24D, PERP, COX7A2, SYTL4, TFDP1, BIVM, CLIC4, ZNF706, SPCS1, NRXN2, MOSPD2, RPS20, EIF5, CYP1B1, IGBP1, MAP3K10, SMOC1, RPS8, HNMT, MYL12B, POU2AF1, HPRT1, CENPK, RFC4, RPS3, MPP7, SEL1L, HLA-DPA1, PDE3B, LMNA, EIF1, NCOA3, CDKN1A, RGS18, NUDT1, IFI16, PPIB, OLFM4, PRKAR2B, ITM2C, MNS1, TMSB10, ARCN1, EIF2AK3, POU6F1, VDAC1, NDC80, EXOSC8, EI24, ITPR3, DST, TRAM2, MAGED2, NCF2, ST6GAL1, PTPN22, CENPF, ALG8, TAC3, CCNC, AIM2, TBCEL, PELI1, AZU1, NFIA, CD38, YIF1A, CSNK1A1, AUNIP, GNG7, KCNN3, RPS23, MIS18A, ANPEP, ATAD2B, EMC4, SERPINF1, PMEPA1, IDE, NRIP3, CYFIP2, HERPUD1, FKBP14, ZNF43, LTF, AK4, MYO1F, MNDA, STT3A, LILRB1, PRDX4, HP, GADD45B, NDUFS5, MAPK13, ZFAND5, SMAD5, CDC7, CTSE, SERTAD1

Column: 41598_2021_90424_MOESM1_ESM.xls-Table_S9-Table_S9_List_of_common_genes_targeted_by_multiple_miRNAs_in_Multiple_Myeloma
Caption: GSE24371 and GSE49261 associated with MM were retrieved from publicly available GEO repository (Table **S1**)  Supplementary Information 1
Genes (1236): PCNA, FCAR, PELI1, RPS3A, KIF15, BUB1B, CD96, TEX30, GRK3, MCTP1, RPL27, SMIM24, DDX24, DEPTOR, SLIRP, ABCB1, NDUFA1, FZD6, ANXA3, CD274, RPS15, CDKN1A, EDF1, ARPP21, SPC24, MAPKAPK2, TMEM258, PXK, EIF3CL, SPAG4, SLC25A46, ZFAND1, IARS1, ASPM, SULT1B1, LIN7A, RAB14, HLA-A, AFTPH, RHOH, METTL5, ALDH1A3, NDC80, ESPL1, SLC7A1, TRMT112, LPL, RIC1, SLAMF7, NUF2, ITGA4, DYRK3, EXOC1, TAPBPL, HSPA1A, GPBP1, UBXN4, HADH, BAZ1A, ELOVL6, ARHGAP42, PNMT, CD180, S100A9, NLRP3, ERGIC3, TFDP1, CP, MSH6, MAPK13, CHI3L1, ARHGEF10, PTK2, DOCK5, SLC29A1, RSPRY1, DYNLL1, SND1, RPS16, TAP1, GBF1, ANKRD22, RAD51AP1, GLRX, CPM, FRY, STRBP, GFPT1, STT3A, PSMB7, CDKN2A, RNASET2, HOXA10, NCAPD2, MEX3A, KLHDC2, PTGER4, G0S2, SAMHD1, H4C15, EPM2AIP1, SERP1, JAGN1, MAPRE2, EZR, UROD, DEFB1, CDC7, TCN1, RRM1, SERPINB2, CFLAR, MRPL50, B3GNT5, IKZF3, OBSL1, EIF3I, ZNF737, ERCC6L, APAF1, NDNF, ATP2A2, EIF3M, DENND4C, PARP14, LIMA1, WDR83OS, FANCD2, STRIP2, ABCD3, SRPRB, ESM1, CXCL12, PARPBP, DMTN, VAT1L, DNAJB5, ROCK2, ZNF860, SLC1A5, TNFRSF17, EXOSC8, TAF7, EIF2AK3, ST3GAL5, LILRB1, VAT1, MPP1, RFC5, ASAP2, SLC33A1, ERGIC2, ITGA5, TMEM147, SETBP1, PMM2, ITGA3, ITGA6, UFL1, EEIG1, GAS6, PATJ, ASB9, RAG1, RPL8, ITGAM, ASNS, DDX47, WFDC1, CA2, SNRPE, CCT8, MAP3K10, GRB10, IGF1, IRF1, POU2AF1, PGM3, MIA3, AIG1, PELI2, GAS7, PAOX, RPL37A, MCL1, BCL7A, ERMAP, SUB1, CA1, TRANK1, RNF152, PDE3B, ENO1, SYNE1, CAV1, RAD54B, ZFAND5, JCHAIN, GLCCI1, CUTA, KRCC1, ISCU, RPS27, PRDX5, MINPP1, BMP6, CENPE, AUP1, SLC22A15, HP, CLIC4, KIF11, BIVM, HLA-E, ATAD2B, ZYX, MNDA, TXNDC11, PTGER2, STT3B, TNFSF13B, PLK4, NRAS, PERP, NDUFS5, IFNAR2, FNDC3B, RPS7, TBCEL, SUMF2, CCNG1, ARHGAP22, KIF20A, SLC40A1, IL18, RACK1, PLK1, TMEM217, DIPK1A, IDH2, COPA, IFNAR1, SEC14L1, FICD, FAABTP, SGMS2, PYGL, SLC39A7, FGFR1, CNBP, TCTN3, ANLN, TAC3, RACGAP1, SLC25A36, CHST15, RPS8, ZNF721, XPOT, MCM4, WASF1, ZNF618, SORL1, RPLP1, TMOD1, PRKD2, SUPT20H, BEX1, SLC46A3, SYT1, SLC38A2, KALRN, SCRN1, RARRES2, HSD17B12, SRPRA, MX1, UBAC1, EIF3K, CSGALNACT1, UXT, DEK, HSPA8, VCL, ZFP62, ERLIN1, NDUFB5, FBN2, BAALC, EEF1G, TRAM2, MEF2C, YES1, NR4A3, RAPGEF2, CDV3, CTSE, HSPA13, EHD4, SLC41A2, AOAH, ACTN1, IDE, TC2N, YIF1A, TRAM1, RALGPS2, TRIM6, ZNF253, CNRIP1, ILF2, PTX3, SLC5A3, TMEM109, VDAC1, TXNIP, TMCC3, ODC1, TUBB2A, RPS3, ALDH1A1, RPS23, HAUS6, SSPN, PLAAT3, HIP1, RPL9, OXR1, ATP2B4, EVI2B, ACP3, NADK2, CIT, SRP68, YIPF3, ARCN1, IFITM1, MRPL53, MPC2, RHOB, POLE2, ORC1, RNASE6, TIMELESS, FBXW7, PSME2, TBL1XR1, RPS18, ASS1, MKI67, TRIP11, RPS5, RPS6, CNOT1, H3-5, SLC22A4, NOL3, DDX5, GPR183, DNAJC10, TGDS, DERL1, NME4, HINT1, RPL7A, VRK1, ZNF460, DENND1B, HSPA5, DCTD, NCF2, TNFRSF21, HMBS, CSNK1A1, MRPL3, HHEX, AQP3, PDIA6, PROK2, ATF3, TJP1, SACK1F, ZNRF1, NOC3L, CD4, ETFA, ATF7IP2, SURF4, PTPN22, URGCP-MRPS24, ZNF850, GNAI1, COTL1, MAN1A2, RILP, PMEPA1, COPS2, PRKD3, SKIC3, STAR, ZNF322, MEST, HEXIM2, IL1A, CKAP4, HSP90B1, BLNK, MSANTD4, DLGAP5, BTG2, CDK1, PABPC4, DNAJB9, SEC23IP, STRADB, HYOU1, ADAR, ATP5F1B, FUT1, TGM2, RPL38, RAD54L, TMBIM6, ERN1, CDCA3, NT5C3B, SLC16A9, HGF, POGLUT2, PECAM1, CPNE5, GINS2, EBF1, MNS1, PLEK2, C3AR1, GCC2, EFS, TRAK2, ATAD5, OS9, EI24, TPX2, SP140, GNG11, SIRPB1, CD68, RPL7, RPS11, CDCA4, IRAK3, MAML3, KPNA2, IQCB1, PCED1B, ORC3, PSAT1, MYL12B, HBEGF, PARM1, RAB3IL1, ZNF260, AHR, PSTPIP2, NRIP3, SEC23B, RPL18A, TRMT1L, GLDN, RPL34, POU6F1, TRPS1, RFC3, PSMA4, ISG20, CD84, WIPI1, ZNF616, MAMDC2, OSTC, DERL2, PLA2G7, WDR89, MAN2A1, LMNB1, MPL, TPGS2, MYO6, PTPRE, GPSM1, PPA1, DMXL2, CRIM1, RCBTB2, FAM174A, VCP, CDC42EP4, EMC2, HLA-DQA1, MTDH, RNF125, SYTL4, EREG, SLC39A9, CNKSR3, CASP1, CAT, ST3GAL6, HNMT, LYZ, ATP1B2, UBE2J1, ANKRD28, UBE2H, ARF1, BTBD3, GPHRB, PPP6C, TLR2, SESN3, SEC61A1, CD36, ARPC5L, VPS51, HIPK2, SUPT16H, HLA-DMA, BLZF1, CD48, MIMS2, MYO1D, TXN, H1-10, PLPP4, SERINC1, UBE2G1, DDB1, ZNF585B, IL6ST, RPL12, AUNIP, IRF4, SF3B1, RPL35A, XBP1, SDC4, LTN1, CCDC28B, USF1, MOXD1, LYSMD3, TUBAL3, SNCA, UBC, SEC11C, REL, CYFIP2, ZC3H6, STAT1, KIF4A, PRCP, FHL2, NRXN2, NEB, TIFA, SYCP2, DENND5B, ABCG2, SLC35B1, MLEC, NFE2L1, CLPTM1L, EIF3H, NR4A2, TMED4, PIM2, GBA2, NBEA, BTAF1, APOC1, TMEM243, TMEM156, IRF2, SEC24D, NCOA3, ATRAID, NPW, UFC1, SPCS3, B4GALT3, GADD45B, RPL36AL, HAX1, POLR2H, ZNF275, MYEOV, AK1, FCRLA, STAT2, EMC7, MYL12A, PRDM1, GLRX5, SSR3, PSMB4, HDLBP, UHRF1, RABGGTB, ZMPSTE24, DKK1, RPL18, OLR1, NDUFAF1, MTHFD2, RPS20, B3GALNT1, GNG7, CCDC85C, SERPINF1, ELL3, GLIPR2, E2F8, CABLES1, GAS2L3, CYB5R2, KIAA0040, USP15, A2M, RTTN, SLC25A4, IFI6, ASXL2, LMAN1, SHMT2, LAP3, COPS6, HLA-DPA1, OSBPL3, PIGM, TPM1, ATP5F1A, DNAJB11, EGR1, RNF182, MTRR, ZNF383, BUB1, RPL15, NEFH, LRFN3, AZU1, SRSF3, PSMA1, FRZB, BLOC1S5, YBX2, POLD1, GNL3, HDC, ARPP19, SLFN11, PIWIL4, REEP5, CEP170B, SLC25A37, MACROH2A1, SMIM7, TUBB, MORF4L2, ITGB2, CYTIP, CHL1, ETS2, RPS28, RIN3, ALG8, MMP9, GPRC5D, DNAAF11, CRYZ, COPZ1, CENPV, STEAP3, CLINT1, LSAMP, TROAP, KLRD1, NMNAT3, NME2, ENTPD4, FBXO10, PMP22, GLO1, YBEY, UQCRQ, STARD7, BORA, CCNL1, AK4, ZNF675, IDS, SIGMAR1, MBP, P4HB, ZNF706, WFS1, TICRR, SELENOT, PRKCH, TM9SF1, NEURL1B, IL1RAP, ATRX, LYST, MPHOSPH8, XRN1, DHPS, PTGES3, VANGL1, NARS1, ITM2C, ATP8B2, ERI2, SYNRG, KLF6, GNG2, TMC7, H2AC6, B2M, SLA, SPA17, LAMP3, CHMP2A, CD58, CYP1B1, COX7C, ABCA13, HPRT1, MIS18A, RPL11, TMCO1, PARP1, RPL30, KCNK5, PRDX4, ANPEP, MPP7, RPS14, ESCO2, TFRC, RPN1, MANEAL, EIF2S1, CPA3, FNBP1L, SERPINB1, CD79A, CCL20, PHGDH, HEBP1, BCAP31, ARRB1, SUCLG2, RAB32, SLC39A8, SLC3A2, CENPK, RPL41, GOLM2, TMEM205, ST6GALNAC1, RPS25, GRTP1, ZNRD2, SLC38A1, EIF1, PRSS16, CEACAM6, FAM3C, HERPUD1, MAGT1, LCP2, SCHIP1, ZNF438, CREB3L2, ANGPT1, FBXO2, OGT, LMNA, ARL2, TPM4, WDHD1, CLK1, ZNF43, KDELR2, LTF, PRKAR2B, HOOK1, LHFPL2, RPS19, MCM3, CEP152, MYB, RPL3, CCNA2, CDC20, SLC10A4, PARVG, GLT8D1, ATP7B, PTGR1, IFRD1, EEF1A2, PCDHB11, CANX, TMT1A, SAR1B, PAIP2, PTPN12, PTP4A3, COXFA4, CREB3, RHD, XK, CADPS2, SSR2, STX5, BMP8B, POLQ, SYVN1, PDIA4, RGS18, ARRDC3, SHTN1, CYSLTR1, MIB1, SCAMP5, TRIM69, CSTA, OLFM4, MSH2, LDHA, LRIF1, AURKB, DUSP5, NOP58, GNAQ, STEAP4, HMMR, TNC, UAP1, VPS36, VCAN, F13A1, TIMMDC1, NHLRC2, SERHL2, SSR4, ARRB2, KIF20B, GTF2A1, RCC2, DERL3, PNKD, MAN1A1, WDR6, SPAG5, CCNC, SPIN4, ESD, MAGED2, YARS1, GJB6, SLC14A1, PSMB3, ZNF256, C5AR1, SPTLC1, H3-3B, CCT7, DPP7, GOLPH3L, BUB3, RPL39, PRELID1, ZNF385A, COPG1, COX14, EMC4, DENND5A, NFIA, GPD2, MOSPD2, TMSB4X, EEF1B2, YIPF5, CXCL2, RAB27B, HOXA9, CAPS2, RPS27L, GUSB, SLC25A23, EEF1D, S100A3, UBALD2, PREPL, IGF2BP2, CCL3, IFI16, ELL2, TOP2A, RNF217, VOPP1, NTN1, OSBP2, KCNN3, PRDX2, ZNF215, HNRNPH1, NDUFV1, PCMTD1, PAIP2B, SLC2A4, LRRN1, BET1, OLFML3, ATF6, CPEB4, RCN1, GPR65, SPIC, SLC2A14, RFC4, CHRDL1, RPL32, YKT6, RRAGD, COPB1, CCNB2, HBQ1, LDHB, MCM7, PHC3, RIBC2, FOXO3, KCNH2, CHD9, RPS15A, HEMGN, VNN2, CCDC117, ELOF1, RABAC1, RPL10, TENT5C, CXCL1, FCGR2B, TMED10, AGFG2, DDOST, CENPU, SKAP2, HSP90AB1, DPAGT1, RPL10A, SSR1, COX7A2, MYO1F, CENPF, BTF3, GRAMD1B, PJA2, HMOX1, OSBPL10, MRPL24, RAB7B, ADD2, BTLA, DUSP10, TSC22D3, STAB2, COG6, SLC28A3, PPP1CC, TMED2, UQCRC2, ACADM, TFR2, ZNF429, MTFR2, ERGIC1, AKR1C3, HES6, TTK, RRBP1, SEC63, PPM1K, ITPR3, ZNF521, LPIN1, ART4, SLC27A2, LCN2, CYYR1, NSF, IDH3A, CYBRD1, EIF3L, CD38, SLC6A8, TLR4, GCA, RPLP2, BHLHE41, ZNF217, SGO1, PLAUR, JUND, DNAJC1, ARF4, EPRS1, SESN2, KATNAL1, EIF1AX, LAMC1, NUDT1, RAB36, KCNA2, UFM1, TXNDC15, EIF4A2, FABP4, CKAP2, TP53INP1, EPB41L1, CHAF1A, HMCES, EXO1, KYNU, IL4R, TSPAN3, PSMA6, TMEM59, HYKK, MME, MLLT3, SMAD5, NOMO1, FCHSD2, DEPDC1, NAXE, EEF2, SLPI, CTSH, CCT6A, CD81, SLC1A3, CDC25C, TMT1B, TRIM59, FZD5, CXXC4, CKAP2L, PRKCZ, ENTPD7, COX5A, GPSM2, TSPAN31, SCIMP, ITGAX, ANAPC13, SLC16A1, KLF2, RILPL2, GCLC, LPGAT1, NREP, SPTLC2, SACK1D, SDC1, SACM1L, EIF5, GXYLT2, PARP4, ARMCX3, NDUFB4, SEL1L, RPLP0, MMP8, GPR137B, LSR, C2CD5, SLC43A3, RPL17-C18orf32, SRI, TNFAIP6, FLT3, AIM2, CMAS, OBI1, SERTAD1, TONSL, CEP97, BIVM-ERCC5, P2RY1, CDA, HNRNPA3, SP100, PDE4A, FKBP14, BAHCC1, UBA52, IGBP1, GMPS, CALU, JUN, PDGFRA, TSPAN2, SLC1A4, PARP9, MAP4K3, ITGA8, KIF13A, IRF9, VDR, RPL14, TSLIG3A, LENG8, SGK1, FBXO7, DYSF, ATP6V0E1, CFL2, DST, FZD3, ALDH18A1, DUSP1, DNAJA4, ABCE1, CYP4F3, PSMD14, EEF1A1, TUBA1C, MMADHC, ST8SIA4, PHF1, FYN, TM9SF3, BRCA1, HMGA2, NRIP1, NRGN, COX6B1, LMBRD1, ENG, CYTL1, SPRR1A, H1-5, ZCCHC2, MCM6, AKR1C1, METAP2, ATM, ALG9, CKS2, INPP4A, CIRBP, NCEH1, SF3B3, RPS4X, ACADVL, MBOAT2, CDC42BPA, GASK1B, IL7R, TST, CDK5RAP3, COL23A1, YPEL5, ARNT2, SPCS1, BICD1, NFKBIZ, LAPTM4A, CD226, BBC3, GANAB, PHACTR2, HIGD2A, NME1, IGF2, DSCC1, DOCK10, CD24, RB1, COX6C, GNAS, ZEB2, ST6GAL1, NANS, PNOC, RPS13, SMOC1, RPL19, IL1R1, RPL4, HEY2, PSEN2, S100A12, GADD45A, NFKBIA, RNF122, CST7, ANXA2, RAB1A, CYB561, HMGB2, TMSB10, LEPR, LPCAT2, ANAPC16, CAPN2, PLXDC2, PPIB, TAL1, VCAM1, RPSA, TPD52, NEU1, KIF26A, MEI1, HPS4, CLDND1, KLHL6, HARS1

Column: 41598_2021_90424_MOESM1_ESM.xls-Table_S9-Unnamed_2
Caption: GSE24371 and GSE49261 associated with MM were retrieved from publicly available GEO repository (Table **S1**)  Supplementary Information 1
Genes (236): EPRS1, BHLHE41, DHPS, PATJ, POU6F1, HLA-DMA, RIBC2, CXXC4, NAXE, SMIM24, ZNF438, CCL3, TMEM147, RILP, RAB3IL1, TAC3, EIF3CL, PLAAT3, PNMT, SMIM7, UFC1, RPL34, RPS28, SP140, AOAH, A2M, RPL32, TRIM69, ORC3, LEPR, CPNE5, TAP1, USF1, MYEOV, H1-5, DNAJA4, ENG, EBF1, GUSB, CYYR1, POGLUT2, ST8SIA4, SLC10A4, ITGB2, CST7, WFDC1, SSR4, YIF1A, NDUFAF1, RPL19, PSMA1, MPP7, ARHGEF10, SIRPB1, HDC, ST3GAL6, HYKK, RPL36AL, CD79A, SLC35B1, HEMGN, ZNF383, ZNF706, RIN3, FBXO2, CENPV, CD58, SERTAD1, NPW, RPS4X, STAR, LILRB1, NOL3, JCHAIN, TONSL, SYCP2, H2AC6, HEXIM2, ART4, NEB, RPL41, CYTIP, LRRN1, CD48, FABP4, PPIB, COX5A, DNAAF11, MEI1, NOMO1, STRIP2, PARP9, ATP1B2, AIM2, OLFM4, COX7C, COX14, GPRC5D, METTL5, HNMT, GLIPR2, BTF3, PARVG, EIF3M, PSMB7, HEY2, RPL35A, TMEM217, GASK1B, MMP8, COL23A1, CREB3, SRP68, IRAK3, ARHGAP22, CPA3, CD68, LCP2, DERL3, SPAG4, P2RY1, PCDHB11, CDKN2A, GLT8D1, PAIP2B, HMBS, MMADHC, H1-10, ESM1, SPRR1A, NDUFB4, ANKRD22, CADPS2, RNASE6, UXT, CTSH, HLA-A, RPS27L, C3AR1, DNAJB5, PCED1B, RAB7B, TAPBPL, AKR1C1, CD24, VAT1L, NRXN2, CA1, LSAMP, VPS51, LYZ, SLC28A3, HINT1, BIVM-ERCC5, RPL10, PLA2G7, RPS18, TMSB4X, ACP3, SNRPE, DIPK1A, TMCO1, CNRIP1, APOC1, SACK1F, COX6C, YARS1, GNL3, BIVM, GLRX, NUDT1, C5AR1, ERMAP, TNFRSF17, PNOC, PAOX, RPL18, DEFB1, UQCRQ, SLC14A1, AZU1, MNS1, PRDX2, PSEN2, PIWIL4, ASB9, SPIC, CHRDL1, NDUFV1, ELOF1, CHMP2A, DDX47, SGO1, SUCLG2, TMCC3, NANS, AIG1, HHEX, ATF7IP2, LMBRD1, HBQ1, ITGAM, RHOH, GNG7, SHTN1, STX5, CTSE, PRKCH, DPP7, SERHL2, ATP5F1A, MYL12B, S100A3, ALDH1A3, ST6GALNAC1, STAB2, ARNT2, CP, PTPN22, POU2AF1, RPS27, NMNAT3, IARS1, NUF2, SRPRA, PTP4A3, RCBTB2, GPHRB, FCAR, SLC25A23, SLPI, S100A12, YBEY, ARHGAP42, FLT3, SCIMP

Column: 41598_2021_90424_MOESM1_ESM.xls-Table_S9-Unnamed_3
Caption: GSE24371 and GSE49261 associated with MM were retrieved from publicly available GEO repository (Table **S1**)  Supplementary Information 1
Genes (187): FAM174A, VOPP1, HARS1, PLPP4, KIF26A, DMTN, CD4, EMC4, SLAMF7, RPS5, ARPC5L, DCTD, ATF6, HEBP1, OLFML3, IFRD1, PTGR1, AK1, KALRN, YBX2, FRZB, HLA-DQA1, RABAC1, WDR83OS, SERPINB2, AUP1, FCRLA, EIF2AK3, RNASET2, MAN1A1, GCA, EDF1, BAHCC1, GNG11, MIB1, INPP4A, CYSLTR1, MINPP1, MCTP1, CEP170B, DENND1B, SSR2, EVI2B, NT5C3B, LCN2, RCN1, KIF15, EPB41L1, RPS16, PSTPIP2, HAX1, RPS8, PSMA6, NDNF, EIF3K, PSME2, RPL38, SERPINF1, SPAG5, CLPTM1L, TMEM258, ABCE1, NADK2, CUTA, RARRES2, HP, RGS18, PYGL, SPA17, PRKD2, RPS6, KLRD1, TFR2, RPL7, SULT1B1, PRCP, PLAUR, MAP3K10, RPN1, RPLP1, SP100, VNN2, ITPR3, ACADVL, NDUFA1, TUBAL3, LYST, SLC27A2, CCL20, MPP1, TIMMDC1, TAL1, SCHIP1, ITGA4, RAG1, RPS15, CDA, BET1, PARPBP, F13A1, MACROH2A1, PLK4, SRI, EMC7, FUT1, NRIP3, TCTN3, VDR, MRPL53, ITGA8, RAB36, SUMF2, RPLP2, SELENOT, GPR65, ZNRD2, URGCP-MRPS24, TMT1B, ATAD5, PROK2, S100A9, NLRP3, EEF1A2, DYSF, UROD, ZNF322, UQCRC2, MEX3A, TLR2, PARP4, STEAP4, BLOC1S5, SLC1A4, SPTLC1, LPCAT2, BLZF1, CCDC85C, ZNF860, KLHL6, DDOST, PPA1, HMCES, CYTL1, RPS3A, SETBP1, EFS, IDH3A, LSR, SLC25A4, NEU1, IKZF3, CD38, LAP3, DPAGT1, DDX24, CHI3L1, LRFN3, NBEA, ITGAX, BAALC, BTLA, STEAP3, RACK1, TCN1, SLC2A4, TIFA, CEP152, TMEM243, MPC2, COG6, HLA-E, BICD1, EEF1B2, UAP1, BCAP31, CD84, MAGED2, CSTA, FCGR2B, TMOD1, LTF, DNAJC1, SSPN, ORC1, GRTP1, ERCC6L, ATRAID

Column: 41598_2021_90424_MOESM1_ESM.xls-Table_S9-Unnamed_4
Caption: GSE24371 and GSE49261 associated with MM were retrieved from publicly available GEO repository (Table **S1**)  Supplementary Information 1
Genes (165): PRDX5, CDC25C, CD180, MNDA, SEC63, AGFG2, SPIN4, CD96, WFS1, KYNU, CYB5R2, IGF1, RALGPS2, ZNF616, ODC1, RPS14, PSMB3, IL18, CFLAR, NDUFS5, IDE, EXOSC8, NR4A3, CIRBP, RPS7, RPL27, RPL11, SUPT20H, SORL1, TSLIG3A, ABCD3, PGM3, CENPU, PRKAR2B, LAMP3, RILPL2, RPL12, IGBP1, BBC3, TMSB10, IL7R, SLC22A15, SYTL4, MTFR2, IFI16, ACTN1, WDR89, DNAJB11, AFTPH, RPLP0, ZNF215, GXYLT2, NEFH, COPS6, ESD, CASP1, RPS20, OBI1, TRIP11, PMM2, RPS13, GINS2, SPC24, DUSP10, PDE4A, ISG20, RPL7A, YIPF3, HLA-DPA1, SEC11C, FBXO7, RPL39, RPSA, MLLT3, CDC42BPA, MAPKAPK2, NEURL1B, PRSS16, TRMT112, CYP4F3, ZFAND1, EIF2S1, PLEK2, PRDX4, TIMELESS, OS9, PARP14, UBA52, GADD45B, KCNA2, JAGN1, OSTC, ERN1, MAMDC2, MPHOSPH8, EIF3H, ADD2, H3-5, CAPN2, SLC46A3, ZNF737, UBALD2, PIGM, SLC39A7, MOXD1, PDE3B, SND1, ELL3, MYO1F, ANGPT1, HBEGF, SLA, CDK5RAP3, BUB1B, IL1RAP, ATP5F1B, SLIRP, ANAPC13, BMP6, FCHSD2, PERP, KIF20B, HPS4, CLK1, STT3B, HIP1, GOLPH3L, ST6GAL1, POLE2, CIT, RPS25, DOCK5, TRIM6, POLD1, SRSF3, RNF182, DOCK10, COX7A2, HGF, CLINT1, MYO6, CHST15, ISCU, MBP, SLC33A1, GAS6, ATF3, ABCG2, RNF122, MRPL50, EEF1G, POLR2H, GBA2, MIS18A, ARF4, EXOC1, SYVN1, TNFSF13B, PDIA6, GRK3, IQCB1, KLF2, PSMD14, SEC24D, TROAP

Column: 41598_2021_90424_MOESM1_ESM.xls-Table_S9-Unnamed_5
Caption: GSE24371 and GSE49261 associated with MM were retrieved from publicly available GEO repository (Table **S1**)  Supplementary Information 1
Genes (108): HES6, MTRR, NME2, CXCL1, MAN2A1, GNG2, NOP58, GADD45A, PRELID1, GPSM1, AKR1C3, H4C15, CD36, VAT1, KIF4A, TMEM59, HIGD2A, HAUS6, H3-3B, ABCA13, RPL8, TRAM1, TXNDC11, EI24, TSPAN2, TPGS2, OSBPL10, PELI2, VRK1, ZFP62, CENPE, RPL18A, RPL10A, GOLM2, ANXA3, DEPTOR, STRBP, PARM1, ATP8B2, PECAM1, RRBP1, DYNLL1, CD226, OSBP2, ANAPC16, ERGIC3, STAT1, GJB6, DERL1, BORA, SKIC3, ALDH1A1, CAT, PDIA4, ARRB2, FAM3C, DLGAP5, MRPL24, CYB561, TXN, EIF1AX, PSMB4, AUNIP, CRYZ, RFC3, SGMS2, NME1, BUB3, UBE2J1, MPL, KIAA0040, BEX1, ACADM, MYL12A, SERPINB1, TNFAIP6, SAMHD1, GRAMD1B, RFC4, CXCL12, LIN7A, RNF125, PIM2, ASS1, MAN1A2, ST3GAL5, ARMCX3, FAABTP, TSPAN31, MX1, AQP3, FRY, ANXA2, ZNF675, PRKCZ, PJA2, KCNN3, CAPS2, RPS11, RPL3, ZNF256, STT3A, ALG8, PRDM1, TLR4, IDH2, B4GALT3, GLDN

Column: 41598_2021_90424_MOESM1_ESM.xls-Table_S9-Unnamed_6
Caption: GSE24371 and GSE49261 associated with MM were retrieved from publicly available GEO repository (Table **S1**)  Supplementary Information 1
Genes (124): SCAMP5, TXNDC15, ZNF275, RPL14, IL4R, SLC25A37, FBXO10, RPS23, SLC3A2, FANCD2, MIMS2, SEC23B, KIF11, HSD17B12, IFI6, KIF20A, ITM2C, TC2N, RPL17-C18orf32, RPL4, RTTN, SDC1, ETFA, YIPF5, RAB27B, WIPI1, SLC40A1, TEX30, IRF2, STAT2, EZR, HMMR, RPS19, BLNK, UBAC1, SPCS1, MEST, PTPRE, TNC, RPS3, ZNF521, EIF3I, EIF3L, UBXN4, SLC39A9, RPS15A, PRKD3, IDS, NREP, BMP8B, TMEM156, SSR3, LTN1, MAPRE2, RAD54B, SLC1A3, SLC25A46, DENND4C, NTN1, KLHDC2, CCT7, LDHB, ANPEP, COTL1, MAP4K3, NDC80, ARL2, PTGER4, FZD3, ATP7B, EHD4, ARRB1, TMEM205, ANKRD28, CLDND1, CPM, GPR183, CCNL1, LRIF1, HOOK1, TM9SF1, CKS2, JUND, TGDS, NFKBIZ, TRMT1L, TMT1A, PHF1, CDCA3, DEK, SYNE1, COXFA4, EMC2, ZEB2, CCNC, PAIP2, NOC3L, RHD, ZC3H6, MANEAL, MORF4L2, TRAM2, PDGFRA, HADH, ZYX, GCC2, MYB, COPA, MSANTD4, ETS2, KRCC1, KCNH2, ITGA3, G0S2, SYT1, RABGGTB, MOSPD2, MRPL3, NARS1, ZNF253, NRGN, SLC22A4, ALDH18A1, SEC14L1

Column: 41598_2021_90424_MOESM1_ESM.xls-Table_S9-Unnamed_7
Caption: GSE24371 and GSE49261 associated with MM were retrieved from publicly available GEO repository (Table **S1**)  Supplementary Information 1
Genes (81): MAGT1, UHRF1, YES1, E2F8, CYFIP2, SEL1L, SLC2A14, SLC43A3, ERI2, CCDC28B, DEPDC1, HSPA1A, SUB1, UBC, HDLBP, WASF1, NCF2, CDC42EP4, TTK, ESCO2, ZMPSTE24, CD81, IGF2BP2, LPIN1, SKAP2, KIF13A, UBE2H, CKAP2L, ZNF260, TAF7, VDAC1, SLC39A8, LMAN1, IL1R1, CCNB2, CDC20, TBCEL, GBF1, IFNAR1, YPEL5, UFL1, LMNA, ZNF429, ELOVL6, CXCL2, XK, ZNF385A, LPL, BRCA1, GAS2L3, TST, CENPF, STRADB, TENT5C, UFM1, ALG9, YKT6, RAD51AP1, KCNK5, ILF2, CHAF1A, COPZ1, CKAP2, FICD, TFDP1, TUBA1C, MAML3, SACK1D, NR4A2, SACM1L, MAPK13, IFITM1, COPG1, COX6B1, PTGER2, HSP90B1, CCT6A, MEF2C, IRF1, PPM1K, ROCK2
